Gene lists read by software from the paper's tables and supplementary files (Rummagene). Names were converted to human gene symbols, whatever the organism studied; row order is not kept.

Genes (12): ADH1B, APOA2, APOE, FADS1, FTO, FUT2, GC, HFE, HLA-DQA1, LEPR, MTHFR, SLC23A1
Column: fgene-12-535123.nxml--Gene
Caption: whose metabolism is strongly linked to a genetic marker according to our suggested framework. **Table 7**  Summary of nutrition trait analysis for the 4 family membersMTHFRFUT2SLC23A1GCBUD13 / ZNF259FTOAPOA2FADS1LEPRHFEHLA-DQA1MCM6-LCTAPOEADH1B

Paper: PMC7982663
